Source: Rummagene, which extracts columns of genes from supplementary tables. Genes are given as human symbols even where the study used another organism, and not in the table's order.

Genes (21): NHS, RNF215, SLC16A8, DEPDC5, THOC5, UTP14A, RASL10A, CABLES2, HRH3, RLIM, MAP7D2, TCEA2, PPP1R3F, MAGIX, KLK7, WDR44, PWWP3B, EIF2S3, RSPO4, SYP, USP51
Column: elife-70779-fig8-data2.xlsx-Raw_enrichment_results-Unnamed_2920
Caption: of the adjusted p-value of each term. See also Figure 8—source data 1 and **Figure 8—source data 2**  Enrichment results of the genes in the consensus module (colored ‘turquoise’)

Genes (21): USP27X, RADX, PDK3, YWHAH, GID8, SYP, KLK10, TMEM74B, CACNA1F, UBQLN2, AP1B1, ZCCHC12, RAI2, EIF1AX, CABLES2, NEXMIF, NIPSNAP1, ARHGAP36, BAIAP2L2, SEC14L4, OPRL1
Column: elife-70779-fig8-data2.xlsx-Raw_enrichment_results-Unnamed_2921
Caption: of the adjusted p-value of each term. See also Figure 8—source data 1 and **Figure 8—source data 2**  Enrichment results of the genes in the consensus module (colored ‘turquoise’)

Genes (21): GID8, PPP1R3F, CHRNA4, RFPL2, CACNA1F, LOC102724200, NF2, SEC14L6, ZDHHC15, STK26, SPIN3, SCML2, CLCN5, NEFH, TAB3, PGRMC1, IGLON5, RNF128, C20orf202, CNKSR2, TMEM184B
Column: elife-70779-fig8-data2.xlsx-Raw_enrichment_results-Unnamed_2922
Caption: of the adjusted p-value of each term. See also Figure 8—source data 1 and **Figure 8—source data 2**  Enrichment results of the genes in the consensus module (colored ‘turquoise’)

Genes (21): SLC35E4, SNPH, VSIG10L, LOC102724594, TBC1D8B, USP27X, LANCL3, CDKL5, NUDT10, CHRNA4, MAGEE2, CABP7, KCNQ2, KCNJ4, KLHL34, STEEP1, SPIN2B, PPP1R3F, HS6ST2, THOC5, SYN3
Column: elife-70779-fig8-data2.xlsx-Raw_enrichment_results-Unnamed_2923
Caption: of the adjusted p-value of each term. See also Figure 8—source data 1 and **Figure 8—source data 2**  Enrichment results of the genes in the consensus module (colored ‘turquoise’)

Genes (21): KCNQ2, JOSD1, XK, HAS1, CCDC157, GPC3, RBM11, NKRF, NIPSNAP1, NUDT11, PPEF1, OSBP2, TSC22D3, FAAH2, USP27X, EEF1A2, FKBP1A, CLCN5, MBTPS2, TOM1, MAGEE1
Column: elife-70779-fig8-data2.xlsx-Raw_enrichment_results-Unnamed_2924
Caption: of the adjusted p-value of each term. See also Figure 8—source data 1 and **Figure 8—source data 2**  Enrichment results of the genes in the consensus module (colored ‘turquoise’)

Genes (21): NUDT10, GSPT2, SIRPB1, RNF215, DRG1, NPTXR, PTCHD1, ACSL4, STMN3, ATRX, ZXDB, RASD2, EEF1A2, SEPTIN6, CLCN5, HPRT1, DYNLT3, PDHA1, CABP7, ZNF649, NRIP1
Column: elife-70779-fig8-data2.xlsx-Raw_enrichment_results-Unnamed_2925
Caption: of the adjusted p-value of each term. See also Figure 8—source data 1 and **Figure 8—source data 2**  Enrichment results of the genes in the consensus module (colored ‘turquoise’)

Genes (21): NUDT10, STMN3, USP25, CBX6, PGK1, SYTL5, SH3KBP1, SIRPA, PABIR2, ACOT9, NUDT11, CCDC157, SEC14L4, ARHGEF9, MAGED4B, RBFOX2, ZNF615, UPF3B, EIF4ENIF1, PAK3, DNAJC5
Column: elife-70779-fig8-data2.xlsx-Raw_enrichment_results-Unnamed_2926
Caption: of the adjusted p-value of each term. See also Figure 8—source data 1 and **Figure 8—source data 2**  Enrichment results of the genes in the consensus module (colored ‘turquoise’)

Genes (21): NUDT11, RNF113A, EIF2S3, HTR2C, FOXRED2, PPP2R1A, PDYN, RNF215, DNAJC5, SEC14L6, RTL8C, AMER1, TSPAN7, CBX7, ZNF512B, NCAM2, RPS6KA6, PISD, MAP7D2, FAM156A, GSPT2
Column: elife-70779-fig8-data2.xlsx-Raw_enrichment_results-Unnamed_2927
Caption: of the adjusted p-value of each term. See also Figure 8—source data 1 and **Figure 8—source data 2**  Enrichment results of the genes in the consensus module (colored ‘turquoise’)

Genes (21): SAMD10, CACNG2, KLHL13, GSPT2, STK35, EIF1AX, SYNGR1, MAGED1, SLC35E4, ATP6AP2, PRR14L, ASB12, HDX, RHOXF1, SEC14L4, ZNF512B, SMIM10L2B, GPR173, ZNF610, APP, PDK3
Column: elife-70779-fig8-data2.xlsx-Raw_enrichment_results-Unnamed_2928
Caption: of the adjusted p-value of each term. See also Figure 8—source data 1 and **Figure 8—source data 2**  Enrichment results of the genes in the consensus module (colored ‘turquoise’)

Genes (21): SAMD10, LANCL3, ZC4H2, PVALB, MAGED4B, OSBP2, CNKSR2, TMC2, TCEA2, WDR44, MGAT3, ADAMTS5, SEC14L6, DEPDC5, TSPYL2, ZNF528, C1GALT1C1, MAGED1, SMIM10L2A, ZNF711, CASK
Column: elife-70779-fig8-data2.xlsx-Raw_enrichment_results-Unnamed_2929
Caption: of the adjusted p-value of each term. See also Figure 8—source data 1 and **Figure 8—source data 2**  Enrichment results of the genes in the consensus module (colored ‘turquoise’)

Genes (21): GRIA3, MAGED4B, FGD1, CHM, OPRL1, ZNF534, TCEA2, MIEF1, XK, YWHAH, INPP5J, ZC3H12B, SLC9A6, NOP56, ZCCHC12, HEMK2, KRABD4, KLHL34, SLC35E4, KCTD17, FAM156A
Column: elife-70779-fig8-data2.xlsx-Raw_enrichment_results-Unnamed_2930
Caption: of the adjusted p-value of each term. See also Figure 8—source data 1 and **Figure 8—source data 2**  Enrichment results of the genes in the consensus module (colored ‘turquoise’)

Genes (21): CACNA1I, FGF13, FAM156A, RFPL2, XIAP, OSBP2, TMPRSS6, NAP1L3, OPRL1, MAGED2, SLC9A7, SMPX, PGRMC1, LOC102724200, DRG1, ZNF28, PTPRA, GPR173, RWDD2B, DYNLT3, AR
Column: elife-70779-fig8-data2.xlsx-Raw_enrichment_results-Unnamed_2931
Caption: of the adjusted p-value of each term. See also Figure 8—source data 1 and **Figure 8—source data 2**  Enrichment results of the genes in the consensus module (colored ‘turquoise’)

Genes (21): GPR173, LOC102724594, ADSL, GNRH2, MAGEH1, TSPYL2, TENM1, MBTPS2, TIAM1, LDOC1, SYN3, NKRF, EIF4ENIF1, SSTR3, PJA1, ZNF468, CDK16, FAM133A, INPP5J, TSPAN7, LOC102724200
Column: elife-70779-fig8-data2.xlsx-Raw_enrichment_results-Unnamed_2932
Caption: of the adjusted p-value of each term. See also Figure 8—source data 1 and **Figure 8—source data 2**  Enrichment results of the genes in the consensus module (colored ‘turquoise’)

Genes (21): MAGEC3, SEPTIN6, LOC102724594, USP11, HUNK, ELFN2, RBM11, ZNF845, AVP, NALF2, TSPYL2, MCHR1, WNK3, DCAF12L2, PTCHD1, DRG1, ATP6AP2, LARGE1, DIAPH2, USP51, PISD
Column: elife-70779-fig8-data2.xlsx-Raw_enrichment_results-Unnamed_2933
Caption: of the adjusted p-value of each term. See also Figure 8—source data 1 and **Figure 8—source data 2**  Enrichment results of the genes in the consensus module (colored ‘turquoise’)

Genes (21): FGD1, AFF2, PCDH19, SMARCA1, EIF4ENIF1, PDXP, RBM11, IQSEC2, CASK, MIS18A, UBOX5, NRIP1, UBQLN2, ACOT9, SLC25A17, DLG3, ZNF41, UPF3B, ZNF331, TOM1, PRR14L
Column: elife-70779-fig8-data2.xlsx-Raw_enrichment_results-Unnamed_2934
Caption: of the adjusted p-value of each term. See also Figure 8—source data 1 and **Figure 8—source data 2**  Enrichment results of the genes in the consensus module (colored ‘turquoise’)

Genes (21): MAGED2, ZMYM3, PISD, RNF113A, FASTKD5, OCRL, KRABD4, SYN1, DEPDC5, RASD2, URB1, IDS, CSTF2, SPIN3, USP25, EIF2S3, ST13, MYADM, FGD1, NRIP1, GCAT
Column: elife-70779-fig8-data2.xlsx-Raw_enrichment_results-Unnamed_2935
Caption: of the adjusted p-value of each term. See also Figure 8—source data 1 and **Figure 8—source data 2**  Enrichment results of the genes in the consensus module (colored ‘turquoise’)

Genes (21): CHODL, PRKCG, XPNPEP2, LZTS3, SPIN2B, SLC9A7, TRO, USP25, TRMT2B, GALR3, RHOXF1, NONO, YWHAH, PRR14L, RBFOX2, TMEM185A, DNAJB7, TCP10L, MAGED2, PDK3, ELK1
Column: elife-70779-fig8-data2.xlsx-Raw_enrichment_results-Unnamed_2936
Caption: of the adjusted p-value of each term. See also Figure 8—source data 1 and **Figure 8—source data 2**  Enrichment results of the genes in the consensus module (colored ‘turquoise’)

Genes (21): YWHAH, MAGEH1, TAB3, SYNJ1, L3MBTL2, FOXRED2, ANKRD54, TMEM35A, HSFX1, RFPL2, TMEM255A, CDK16, CACNG7, FAAH2, CHODL, UTP14A, NHSL2, ZNF630, USP51, DDRGK1, NCAM2
Column: elife-70779-fig8-data2.xlsx-Raw_enrichment_results-Unnamed_2937
Caption: of the adjusted p-value of each term. See also Figure 8—source data 1 and **Figure 8—source data 2**  Enrichment results of the genes in the consensus module (colored ‘turquoise’)

Genes (21): USP51, ZXDB, DNAAF9, RANGAP1, RTL5, IFNAR1, CACNG2, USP11, DRP2, APP, CACNG8, C1GALT1C1, FTSJ1, EIF3L, NCAM2, LANCL3, STK26, RFPL2, UBQLN2, SYN3, CD99L2
Column: elife-70779-fig8-data2.xlsx-Raw_enrichment_results-Unnamed_2938
Caption: of the adjusted p-value of each term. See also Figure 8—source data 1 and **Figure 8—source data 2**  Enrichment results of the genes in the consensus module (colored ‘turquoise’)

Genes (21): GABRQ, ADAMTS5, DNAJC28, ZC3H7B, KCTD17, GRIA3, SPIN3, LARGE1, ATRN, APP, XK, TIMM8A, ARHGEF9, SLC16A8, GPC3, UBQLN2, CITED1, SYN3, PORCN, MBOAT7, ZNF41
Column: elife-70779-fig8-data2.xlsx-Raw_enrichment_results-Unnamed_2939
Caption: of the adjusted p-value of each term. See also Figure 8—source data 1 and **Figure 8—source data 2**  Enrichment results of the genes in the consensus module (colored ‘turquoise’)

Genes (21): ADISSP, PABPC1L2B, ADAMTS5, GLA, HEMK2, TMPRSS6, LILRB5, TMEM184B, TOM1, TEF, AMER1, EBP, LARGE1, FAAH2, HPRT1, SPIN3, XIAP, SYN1, DYNLT3, NSDHL, GART
Column: elife-70779-fig8-data2.xlsx-Raw_enrichment_results-Unnamed_2940
Caption: of the adjusted p-value of each term. See also Figure 8—source data 1 and **Figure 8—source data 2**  Enrichment results of the genes in the consensus module (colored ‘turquoise’)

Genes (19): MOSPD1, SLC5A3, RASD2, PABPC1L2A, TOM1, SSTR3, KCNJ4, PNMA3, LENG9, RWDD2B, ZXDB, CDC25B, ZC4H2, ARMCX1, TBC1D25, CSDC2, ELK1, DCAF12L2, TSPAN7
Column: elife-70779-fig8-data2.xlsx-Raw_enrichment_results-Unnamed_2941
Caption: of the adjusted p-value of each term. See also Figure 8—source data 1 and **Figure 8—source data 2**  Enrichment results of the genes in the consensus module (colored ‘turquoise’)

Genes (20): RTL8B, AP5S1, CCT8, FTSJ1, PNMA6A, FOXRED2, KCNE2, DESI1, TIAM1, NAP1L2, ARMCX3, ZC3H12B, NLRP2, SMARCA1, ATP6AP2, WDR13, JOSD1, RASD2, ELFN2, ARHGEF9
Column: elife-70779-fig8-data2.xlsx-Raw_enrichment_results-Unnamed_2942
Caption: of the adjusted p-value of each term. See also Figure 8—source data 1 and **Figure 8—source data 2**  Enrichment results of the genes in the consensus module (colored ‘turquoise’)

Genes (20): CACNG2, RTL8C, AMER1, GP6, MEI1, HUNK, DOP1B, DNAL4, PCSK1N, PANK2, ARMCX2, PNMA6F, GRIK1, RBFOX2, PORCN, CASK, OCRL, PDXP, AR, CHIC1
Column: elife-70779-fig8-data2.xlsx-Raw_enrichment_results-Unnamed_2943
Caption: of the adjusted p-value of each term. See also Figure 8—source data 1 and **Figure 8—source data 2**  Enrichment results of the genes in the consensus module (colored ‘turquoise’)

Genes (19): TIAM1, MIS18A, UTP14A, PJA1, SLC35A2, RNF24, KRABD4, PVALB, ZFP92, CHAF1B, EBP, NPTXR, GCAT, RDH13, SLC16A2, SREBF2, ASB12, FOXRED2, SLC9A6
Column: elife-70779-fig8-data2.xlsx-Raw_enrichment_results-Unnamed_2944
Caption: of the adjusted p-value of each term. See also Figure 8—source data 1 and **Figure 8—source data 2**  Enrichment results of the genes in the consensus module (colored ‘turquoise’)

Genes (20): TNFRSF13C, FHL1, CBX6, SLC9A7, ADRA1D, PIM2, HUNK, ATP2B3, CACNG2, TBC1D25, ZC4H2, NALF2, EPS8L1, GALR3, RLIM, SIM2, SLC25A14, URB1, KCTD17, BEX5
Column: elife-70779-fig8-data2.xlsx-Raw_enrichment_results-Unnamed_2945
Caption: of the adjusted p-value of each term. See also Figure 8—source data 1 and **Figure 8—source data 2**  Enrichment results of the genes in the consensus module (colored ‘turquoise’)

Genes (20): TMPRSS6, FGF13, DLG3, TMSB15A, PVALB, WDR13, OTUD5, ZC3H12B, CBX7, ARHGAP36, HLCS, NEXMIF, PRNP, PNCK, PPP1R12C, MIS18A, SMIM45, TCP10L, CDK16, ANKRD54
Column: elife-70779-fig8-data2.xlsx-Raw_enrichment_results-Unnamed_2946
Caption: of the adjusted p-value of each term. See also Figure 8—source data 1 and **Figure 8—source data 2**  Enrichment results of the genes in the consensus module (colored ‘turquoise’)

Genes (20): SSTR3, SLC23A2, SYT5, URB1, KCTD17, SYNGR1, USP11, MCF2, ZMYM3, DYRK1A, SEPTIN3, ARMCX5, SYNJ1, ZDHHC15, STK26, KCND1, AR, EIF3L, PCSK1N, PDZD4
Column: elife-70779-fig8-data2.xlsx-Raw_enrichment_results-Unnamed_2947
Caption: of the adjusted p-value of each term. See also Figure 8—source data 1 and **Figure 8—source data 2**  Enrichment results of the genes in the consensus module (colored ‘turquoise’)

Genes (20): TCF20, TCP10L, HS6ST2, ZNF41, PJA1, ELFN2, TMPRSS6, CDS2, IFNAR1, GPRASP1, GRIPAP1, MGAT3, PPP6R1, NONO, SLC16A8, MAGEE1, SLC35A2, LDOC1, KCNJ6, L1CAM
Column: elife-70779-fig8-data2.xlsx-Raw_enrichment_results-Unnamed_2948
Caption: of the adjusted p-value of each term. See also Figure 8—source data 1 and **Figure 8—source data 2**  Enrichment results of the genes in the consensus module (colored ‘turquoise’)

Genes (20): GPRASP2, NALF2, NHSL2, GPC3, CHGB, SYNJ1, SYN1, DNASE1L1, PDXP, BAIAP2L2, PIM2, TFE3, MAGEC3, BRSK1, RRP7A, MIEF1, DNAJC28, B3GALT5, SSTR3, ATRX
Column: elife-70779-fig8-data2.xlsx-Raw_enrichment_results-Unnamed_2949
Caption: of the adjusted p-value of each term. See also Figure 8—source data 1 and **Figure 8—source data 2**  Enrichment results of the genes in the consensus module (colored ‘turquoise’)

Genes (20): SLITRK4, IL11, OTUD5, CCDC120, ELK1, ATP6AP1, PACSIN2, HPRT1, DLG3, TMEM184B, RTL5, GPRASP3, GCAT, IFNAR1, PGK1, TRMT6, IGSF5, ELFN2, CACNA1I, GART
Column: elife-70779-fig8-data2.xlsx-Raw_enrichment_results-Unnamed_2950
Caption: of the adjusted p-value of each term. See also Figure 8—source data 1 and **Figure 8—source data 2**  Enrichment results of the genes in the consensus module (colored ‘turquoise’)

Genes (20): AFF2, ZNF630, RPS6KA6, GALR3, PDXP, KCND1, CITED1, MAGIX, UBE2S, BEX1, KCNJ4, TTLL1, DNAJC28, ZMYM3, LRRN4, GDI1, MOSPD1, ADSL, PCP4, SLC5A3
Column: elife-70779-fig8-data2.xlsx-Raw_enrichment_results-Unnamed_2951
Caption: of the adjusted p-value of each term. See also Figure 8—source data 1 and **Figure 8—source data 2**  Enrichment results of the genes in the consensus module (colored ‘turquoise’)

Genes (20): TCEAL1, UBL4A, KCNE2, HDX, SYP, RTL8B, NONO, IDS, GART, GRIPAP1, GCAT, FTSJ1, PRDM15, PABPC1L2B, JOSD1, BMP2, ZNF628, ANKRD54, MCHR1, MCAT
Column: elife-70779-fig8-data2.xlsx-Raw_enrichment_results-Unnamed_2952
Caption: of the adjusted p-value of each term. See also Figure 8—source data 1 and **Figure 8—source data 2**  Enrichment results of the genes in the consensus module (colored ‘turquoise’)

Genes (19): DNAL4, SLC25A17, TMEM185A, TFF3, APOOL, PABPC1L2A, CACNA1F, EIF3L, GALR3, SLC5A3, G6PD, TMX4, DOP1B, CCDC106, RTL8C, TFE3, NHSL2, PORCN, TTLL12
Column: elife-70779-fig8-data2.xlsx-Raw_enrichment_results-Unnamed_2953
Caption: of the adjusted p-value of each term. See also Figure 8—source data 1 and **Figure 8—source data 2**  Enrichment results of the genes in the consensus module (colored ‘turquoise’)

Genes (20): KCNE2, EPN1, EIF3L, HSFX1, CHAF1B, SMIM10L2B, CCDC120, EBP, PPP1R3F, RTL5, ZNF711, RAB9B, ST13, SLC16A8, IKBKG, NPTXR, MPPED1, NAP1L2, PLCB1, WDR4
Column: elife-70779-fig8-data2.xlsx-Raw_enrichment_results-Unnamed_2954
Caption: of the adjusted p-value of each term. See also Figure 8—source data 1 and **Figure 8—source data 2**  Enrichment results of the genes in the consensus module (colored ‘turquoise’)

Genes (20): PKNOX1, DOP1B, SIM2, ZCCHC18, TBC1D25, LAMP5, WDR45, DKC1, BAIAP2L2, CBX6, L3MBTL2, CD99L2, ZSCAN5B, SMIM10L2A, USP27X, CITED1, CHM, SULT4A1, CHIC1, SLC16A8
Column: elife-70779-fig8-data2.xlsx-Raw_enrichment_results-Unnamed_2955
Caption: of the adjusted p-value of each term. See also Figure 8—source data 1 and **Figure 8—source data 2**  Enrichment results of the genes in the consensus module (colored ‘turquoise’)

Genes (20): RANGAP1, PAK5, NAP1L3, TMEM184B, CHAF1B, CLCN5, SLC16A2, MAGIX, ZSCAN5A, PWWP3B, PRRG3, BAIAP2L2, HLCS, SLC9A6, WDR13, U2AF1, PABPC1L2B, MPP1, CBX7, PNPLA5
Column: elife-70779-fig8-data2.xlsx-Raw_enrichment_results-Unnamed_2956
Caption: of the adjusted p-value of each term. See also Figure 8—source data 1 and **Figure 8—source data 2**  Enrichment results of the genes in the consensus module (colored ‘turquoise’)

Genes (20): RADX, KCNJ4, PNPLA3, FAM133A, TMEM184B, SYNGR1, RRP1B, ZNF582, PABPC1L2A, BRCC3, TTC3, ANKEF1, PCSK1N, FGF13, GABRA3, RLIM, SYP, ZC3H7B, SIM2, NUDT10
Column: elife-70779-fig8-data2.xlsx-Raw_enrichment_results-Unnamed_2957
Caption: of the adjusted p-value of each term. See also Figure 8—source data 1 and **Figure 8—source data 2**  Enrichment results of the genes in the consensus module (colored ‘turquoise’)

Genes (20): SNAP25, NEXMIF, TBC1D8B, GABRQ, NUDT11, KCNJ4, DYRK1A, ZNF667, DIAPH2, NAP1L2, RAB39B, SAMM50, MGAT3, JOSD1, CACNA1F, MCF2, SLC35A2, TEF, PDXK, HLCS
Column: elife-70779-fig8-data2.xlsx-Raw_enrichment_results-Unnamed_2958
Caption: of the adjusted p-value of each term. See also Figure 8—source data 1 and **Figure 8—source data 2**  Enrichment results of the genes in the consensus module (colored ‘turquoise’)

Genes (20): KCNJ6, GATD3, DNAL4, PARVB, CSDC2, ZDHHC15, GSPT2, DYRK1A, LDOC1, CHIC1, MIEF1, FRMPD3, PIM2, BTBD3, ZFP28, PCDH19, TMLHE, PPP1R3F, NSDHL, JOSD1
Column: elife-70779-fig8-data2.xlsx-Raw_enrichment_results-Unnamed_2959
Caption: of the adjusted p-value of each term. See also Figure 8—source data 1 and **Figure 8—source data 2**  Enrichment results of the genes in the consensus module (colored ‘turquoise’)

Genes (20): SHISAL1, CSTF2, CACNA1I, DNAL4, OTUD5, ZNF470, PRPS1, KCNJ6, SLC16A2, ISM1, SPRY3, DESI1, B3GALT5, MAGED4B, NPTXR, USP27X, AIRE, SLITRK4, PNMA3, MAGEE2
Column: elife-70779-fig8-data2.xlsx-Raw_enrichment_results-Unnamed_2960
Caption: of the adjusted p-value of each term. See also Figure 8—source data 1 and **Figure 8—source data 2**  Enrichment results of the genes in the consensus module (colored ‘turquoise’)

Genes (20): SMIM17, CLCN5, MEI1, CBX6, TASP1, TSC22D3, B3GALT5, PNMA6A, FAM156A, IGSF5, NPTXR, KCND1, TRMT2B, AFF2, ADSL, CFAP410, MAGEE1, ZFY, RLIM, RTL6
Column: elife-70779-fig8-data2.xlsx-Raw_enrichment_results-Unnamed_2961
Caption: of the adjusted p-value of each term. See also Figure 8—source data 1 and **Figure 8—source data 2**  Enrichment results of the genes in the consensus module (colored ‘turquoise’)

Genes (19): NUP50, ATRX, TRPM2, IDS, NUDT10, ACSL4, ZNF835, GPR173, SREBF2, CBX6, SLC25A17, NDUFAF5, ZFP92, PCP4, IGSF5, CBX7, TMEM35A, GRIPAP1, NEXMIF
Column: elife-70779-fig8-data2.xlsx-Raw_enrichment_results-Unnamed_2962
Caption: of the adjusted p-value of each term. See also Figure 8—source data 1 and **Figure 8—source data 2**  Enrichment results of the genes in the consensus module (colored ‘turquoise’)

Genes (20): TSPYL2, SIRAL2, TFE3, DDX3Y, ST13, PGK1, SYNGR1, PCP4, TNFRSF13C, ZDHHC15, SUMO3, RTL9, MACROD2, TMEM185A, PRDM15, TIMM8A, PEG3, ATP2B3, NUDT11, CBX7
Column: elife-70779-fig8-data2.xlsx-Raw_enrichment_results-Unnamed_2963
Caption: of the adjusted p-value of each term. See also Figure 8—source data 1 and **Figure 8—source data 2**  Enrichment results of the genes in the consensus module (colored ‘turquoise’)

Genes (21): L3MBTL2, PAK3, GLA, MAGEE1, SLX9, RPS6KA6, GSPT2, HSFX1, SYNGR1, IQSEC2, TFF3, GTSE1, PNCK, CCDC120, MGAT3, UTY, SMIM45, ZNF304, FLRT3, PRDM15, MAGEE2
Column: elife-70779-fig8-data2.xlsx-Raw_enrichment_results-Unnamed_2964
Caption: of the adjusted p-value of each term. See also Figure 8—source data 1 and **Figure 8—source data 2**  Enrichment results of the genes in the consensus module (colored ‘turquoise’)

Genes (21): WNK3, ATRX, SLC37A1, TFF3, CD99L2, MAGEE1, ARMCX1, WDR45, MIEF1, HDX, DCX, ZNF749, TMSB4Y, SEPTIN3, ADARB1, MAGED1, RANGAP1, CERK, PCSK2, PDZD4, MGAT3
Column: elife-70779-fig8-data2.xlsx-Raw_enrichment_results-Unnamed_2965
Caption: of the adjusted p-value of each term. See also Figure 8—source data 1 and **Figure 8—source data 2**  Enrichment results of the genes in the consensus module (colored ‘turquoise’)

Genes (20): FGD1, MIEF1, L1CAM, TRPC5, ARMCX3, ZNF772, PCBP3, ZC3H7B, MAGED4B, SLC37A1, ATRX, TBC1D22A, PGK1, WDR4, TCF20, PRRG3, APOOL, MAGIX, BFSP1, CACNA1I
Column: elife-70779-fig8-data2.xlsx-Raw_enrichment_results-Unnamed_2966
Caption: of the adjusted p-value of each term. See also Figure 8—source data 1 and **Figure 8—source data 2**  Enrichment results of the genes in the consensus module (colored ‘turquoise’)

Genes (20): ARMCX2, FAM156A, COL6A1, PGK1, ZNF549, DNASE1L1, SYP, TEF, RRP7A, TAFA5, HTR2C, GABRQ, ZNF711, POLR3F, ADSL, WDR4, MAGED2, CACNA1I, PKNOX1, RPS6KA6
Column: elife-70779-fig8-data2.xlsx-Raw_enrichment_results-Unnamed_2967
Caption: of the adjusted p-value of each term. See also Figure 8—source data 1 and **Figure 8—source data 2**  Enrichment results of the genes in the consensus module (colored ‘turquoise’)

Genes (19): HDX, PACSIN2, ATP6AP1, FTCD, PNMA3, RPS6KA6, KLHL13, ZNF416, CACNA1F, MAGEH1, ADSL, PKNOX1, MCHR1, RBBP9, CHM, GPR173, CSDC2, ALG12, U2AF1
Column: elife-70779-fig8-data2.xlsx-Raw_enrichment_results-Unnamed_2968
Caption: of the adjusted p-value of each term. See also Figure 8—source data 1 and **Figure 8—source data 2**  Enrichment results of the genes in the consensus module (colored ‘turquoise’)

Genes (20): PPP1R3F, ZIK1, SPATC1L, RRP1B, SLC25A17, TTLL1, DESI1, U2AF1, TSPYL2, NAP1L3, MRTFA, APOOL, SEC23B, PNMA6A, HDX, GDI1, MOV10L1, BEX5, WDR44, USP51
Column: elife-70779-fig8-data2.xlsx-Raw_enrichment_results-Unnamed_2969
Caption: of the adjusted p-value of each term. See also Figure 8—source data 1 and **Figure 8—source data 2**  Enrichment results of the genes in the consensus module (colored ‘turquoise’)

Genes (19): SLC24A3, UBQLN2, PCNT, UBL4A, RRP1B, USP27X, PDXK, ZNF711, MCHR1, PANX2, MEI1, PNMA6F, ST13, ZCCHC12, MCAT, ZNF530, FAM133A, IQSEC2, TMSB15A
Column: elife-70779-fig8-data2.xlsx-Raw_enrichment_results-Unnamed_2970
Caption: of the adjusted p-value of each term. See also Figure 8—source data 1 and **Figure 8—source data 2**  Enrichment results of the genes in the consensus module (colored ‘turquoise’)

Genes (19): GATD3, ATP2B3, TTLL12, PDXK, SREBF2, G6PD, IL17RA, ZNF134, CHM, DIAPH2, PGRMC1, DENND6B, NAA20, ARMCX5, SPIN3, ST13, FGD1, CLCN5, L3MBTL2
Column: elife-70779-fig8-data2.xlsx-Raw_enrichment_results-Unnamed_2971
Caption: of the adjusted p-value of each term. See also Figure 8—source data 1 and **Figure 8—source data 2**  Enrichment results of the genes in the consensus module (colored ‘turquoise’)

Genes (19): GATD3, STEEP1, AIRE, DIAPH2, TMEM121B, PCDH19, PPP6R2, GPRASP1, TNFRSF13C, NUDT10, ZNF551, IKBKG, MPPED1, RANGAP1, SPIN2B, DNAJB7, MAGED2, PNCK, CRNKL1
Column: elife-70779-fig8-data2.xlsx-Raw_enrichment_results-Unnamed_2972
Caption: of the adjusted p-value of each term. See also Figure 8—source data 1 and **Figure 8—source data 2**  Enrichment results of the genes in the consensus module (colored ‘turquoise’)

Genes (19): CFAP410, PCDH19, GPRASP2, SMIM45, CSTF2, DKC1, PEX26, NUDT11, AIRE, NKRF, SBF1, ZC3H7B, CFAP61, ZXDB, SULT4A1, ZNF154, PDZD4, L3MBTL2, TRO
Column: elife-70779-fig8-data2.xlsx-Raw_enrichment_results-Unnamed_2973
Caption: of the adjusted p-value of each term. See also Figure 8—source data 1 and **Figure 8—source data 2**  Enrichment results of the genes in the consensus module (colored ‘turquoise’)

Genes (19): TMEM35A, SEPTIN3, INSM1, TRMT2B, TRPM2, PNPLA5, MPP1, USP51, MAPK8IP2, L1CAM, GSPT2, RANGAP1, SEPTIN6, ARHGEF9, ZNF671, CFAP410, TEF, GPRASP3, TUBA8
Column: elife-70779-fig8-data2.xlsx-Raw_enrichment_results-Unnamed_2974
Caption: of the adjusted p-value of each term. See also Figure 8—source data 1 and **Figure 8—source data 2**  Enrichment results of the genes in the consensus module (colored ‘turquoise’)

Genes (19): SHANK3, TRPM2, BEX1, UPF3B, CSDC2, TCF20, NAPB, TIMM8A, TMEM35A, UBQLN2, ZC3H7B, BRCC3, MAGED1, AMER1, TMEM191B, DNASE1L1, ZNF587B, PNPLA3, SUMO3
Column: elife-70779-fig8-data2.xlsx-Raw_enrichment_results-Unnamed_2975
Caption: of the adjusted p-value of each term. See also Figure 8—source data 1 and **Figure 8—source data 2**  Enrichment results of the genes in the consensus module (colored ‘turquoise’)

Genes (20): TIMM8A, RRP7A, GLA, TEF, TCEAL1, ATP6AP1, MAGED4B, SLX9, DGCR6, ZNF814, RAB39B, DRP2, ASB12, RNF113A, SAMM50, PLCXD1, SYNDIG1, SUMO3, DESI1, SPIN3
Column: elife-70779-fig8-data2.xlsx-Raw_enrichment_results-Unnamed_2976
Caption: of the adjusted p-value of each term. See also Figure 8—source data 1 and **Figure 8—source data 2**  Enrichment results of the genes in the consensus module (colored ‘turquoise’)

Genes (18): TIMM8A, APMAP, MEI1, RHOXF1, DGCR2, CSDC2, SPIN2B, SLX9, TMLHE, PACSIN2, ASMTL, ZSCAN1, GDI1, PARVB, ZC4H2, ARMCX1, FAM156A, ADARB1
Column: elife-70779-fig8-data2.xlsx-Raw_enrichment_results-Unnamed_2977
Caption: of the adjusted p-value of each term. See also Figure 8—source data 1 and **Figure 8—source data 2**  Enrichment results of the genes in the consensus module (colored ‘turquoise’)

Genes (19): UBL4A, ZSCAN18, SPRY3, GPR173, ADARB1, SREBF2, TMEM255A, GLA, PCBP3, ENTPD6, ASMT, ZXDB, CLTCL1, RAB9B, AR, ARMCX3, SHISAL1, TTLL1, DESI1
Column: elife-70779-fig8-data2.xlsx-Raw_enrichment_results-Unnamed_2978
Caption: of the adjusted p-value of each term. See also Figure 8—source data 1 and **Figure 8—source data 2**  Enrichment results of the genes in the consensus module (colored ‘turquoise’)

Genes (19): RTL6, PYGB, C1GALT1C1, PCBP3, ZNF329, ARHGEF9, ARSF, TNFRSF13C, TSPYL2, COL6A1, ARMCX1, ZCCHC18, PJA1, SEPTIN5, ARMCX2, MEI1, ZFY, MCAT, G6PD
Column: elife-70779-fig8-data2.xlsx-Raw_enrichment_results-Unnamed_2979
Caption: of the adjusted p-value of each term. See also Figure 8—source data 1 and **Figure 8—source data 2**  Enrichment results of the genes in the consensus module (colored ‘turquoise’)

Genes (18): SMIM45, GINS1, ZNF544, FTCD, STS, IKBKG, BEX5, COL6A1, USP9Y, WNK3, GNB1L, AMER1, GRIA3, SREBF2, NALF2, NUP50, PWWP3B, TTLL12
Column: elife-70779-fig8-data2.xlsx-Raw_enrichment_results-Unnamed_2980
Caption: of the adjusted p-value of each term. See also Figure 8—source data 1 and **Figure 8—source data 2**  Enrichment results of the genes in the consensus module (colored ‘turquoise’)

Genes (18): RADX, DKC1, FTCD, RTL10, DDX3Y, SIRAL2, SEPTIN3, SHROOM2, DLG3, TNFRSF13C, PCNT, MPPED1, TMSB15A, XIAP, ERVK3-1, NANP, FGD1, ASB12
Column: elife-70779-fig8-data2.xlsx-Raw_enrichment_results-Unnamed_2981
Caption: of the adjusted p-value of each term. See also Figure 8—source data 1 and **Figure 8—source data 2**  Enrichment results of the genes in the consensus module (colored ‘turquoise’)

Genes (18): SMIM45, ZSCAN22, MCTS2, ZMYM3, ARMCX5, ARVCF, SPATC1L, IL17RA, SULT4A1, MPP1, CLCN4, GTSE1, ZC4H2, DCAF12L2, TCF20, MAGEH1, UTY, TBC1D8B
Column: elife-70779-fig8-data2.xlsx-Raw_enrichment_results-Unnamed_2982
Caption: of the adjusted p-value of each term. See also Figure 8—source data 1 and **Figure 8—source data 2**  Enrichment results of the genes in the consensus module (colored ‘turquoise’)

Genes (18): TMEM121B, CERK, TMSB4Y, TPX2, BRCC3, ZC3H12B, TANGO2, GPRASP1, RRP7A, HCCS, USP51, PNPLA5, NONO, PCNT, FRMPD3, ZNF584, SEPTIN3, SMARCA1
Column: elife-70779-fig8-data2.xlsx-Raw_enrichment_results-Unnamed_2983
Caption: of the adjusted p-value of each term. See also Figure 8—source data 1 and **Figure 8—source data 2**  Enrichment results of the genes in the consensus module (colored ‘turquoise’)

Genes (18): TBC1D22A, PRPS1, TCF20, UBQLN2, GPRASP2, AR, PACSIN2, ZNF132, CCDC188, RAB39B, IL17RA, OCRL, XKR7, PNPLA3, NLGN4Y, PEX26, MSL3, NHSL2
Column: elife-70779-fig8-data2.xlsx-Raw_enrichment_results-Unnamed_2984
Caption: of the adjusted p-value of each term. See also Figure 8—source data 1 and **Figure 8—source data 2**  Enrichment results of the genes in the consensus module (colored ‘turquoise’)

Genes (18): KDM5D, SAMM50, TTLL1, RRP7A, TAFA5, ZNF324B, TMEM121B, RTN4R, TM9SF4, UTP14A, FRMPD4, RTL5, TMLHE, PJA1, SPIN3, TUBA8, TSC22D3, GPRASP3
Column: elife-70779-fig8-data2.xlsx-Raw_enrichment_results-Unnamed_2985
Caption: of the adjusted p-value of each term. See also Figure 8—source data 1 and **Figure 8—source data 2**  Enrichment results of the genes in the consensus module (colored ‘turquoise’)

Genes (17): PEX26, NALF2, CITED1, ZNF74, PARVB, SPIN2B, SPRY3, MCAT, SLC25A14, PACSIN2, ALG12, KIF3B, BEX1, ZNF324, PRPS2, ACSL4, TMEM191B
Column: elife-70779-fig8-data2.xlsx-Raw_enrichment_results-Unnamed_2986
Caption: of the adjusted p-value of each term. See also Figure 8—source data 1 and **Figure 8—source data 2**  Enrichment results of the genes in the consensus module (colored ‘turquoise’)

Genes (17): TTLL1, C20orf203, MOV10L1, DLG3, ZBTB45, SHISAL1, TUBA8, DGCR6, ZFY, SCARF2, PABPC1L2B, TRAPPC2, TTLL12, RTL9, TCEAL1, FAAH2, ARHGAP36
Column: elife-70779-fig8-data2.xlsx-Raw_enrichment_results-Unnamed_2987
Caption: of the adjusted p-value of each term. See also Figure 8—source data 1 and **Figure 8—source data 2**  Enrichment results of the genes in the consensus module (colored ‘turquoise’)

Paper: PMC9005191 (part 160 of 167)
